Paper: PMC11908169 (part 8 of 11)
Source: Rummagene, which extracts columns of genes from supplementary tables. Genes are given as human symbols even where the study used another organism, and not in the table's order.

Column: media-10.xlsx-EdgeR_vs_EVEE-HvM_RLH_EVEE
Genes (932): TEK, KDM6B, CYP17A1, TUBE1, SLC26A3, KCTD18, RTN4IP1, BMPER, RIMS4, LMOD1, MKX, RNF144A, FSD2, SLC4A5, XKR8, SYN3, CTSB, ARHGAP22, LAMB3, SYT1, GPX7, UHMK1, CNIH4, CTNND1, COX11, PELI2, NMT2, RERG, TENT5A, LMO7, MVP, TMEM106B, C16orf46, PPP1R3G, ADAMTS17, SYNE2, RPAIN, PRMT2IP, LRP2BP, SNX6, AFF1, ZNF394, AKNA, ZNF708, OPA3, TMEM138, OCLN, CHST9, FBRSL1, ECHDC2, EWSR1, TMEM229B, LDLRAD3, OPRL1, PLEKHB2, GATM, CD83, PLAG1, MAPK1, GDAP1, F5, ING1, PLA2G15, CHRD, CAND2, ANGPTL2, CTSH, ATP1A1, LMO3, LIN37, ZFAND1, TRIM44, ZFPL1, PTGS1, SLC4A9, SUSD5, ANXA11, DBT, TTC32, FCSK, IFNLR1, TATDN3, PSRC1, GPALPP1, PTAR1, TMEM165, GPR12, GALNT6, ZNF397, POU2F1, DPH6, ITGAV, SHROOM2, MAD1L1, RAB33B, SUPT3H, DTWD2, DNMT3B, OTULIN, DAO, MNMIP1, TMEM33, NFIA, KATNAL2, HSBP1, URB2, DNAI1, NR2C2, CHST7, STUM, ZCCHC24, TMEM144, ZNF385D, CLDND1, OGN, LRRC46, SLC7A11, CD274, TTC4, GALNT16, SAMD12, MALT1, TNRC6A, CRIPT, PIGL, SLC30A7, TRIM9, POLI, MTHFD2L, FBXO10, RGS11, RGCC, MEGF8, NOB1, IL10RA, FBXO7, RNF150, MGMT, RILPL2, STOX1, THAP6, ADGRL2, CDYL2, FAM227B, VXN, GLCE, TMPRSS6, SLC39A1, ZBTB41, TMX3, SEC16A, PRKCA, PRICKLE2, NME7, TMED5, NUP160, POU2F2, CDC42BPG, ADCY5, DEGS2, HYDIN, HSD3B7, KCNN3, TMCO6, AK9, PPM1L, IGFBPL1, TMEM232, ENOX2, CEP15, SLCO1A2, DTWD1, ALDH1A3, CNKSR3, ITGA2B, SIMC1, APOBR, NDUFB10, MORN1, FUT9, GABARAP, CLNS1A, CD44, LYRM1, DAPK2, RBX1, KCTD14, CLEC3B, EIF3H, ADARB1, KNSTRN, RLIG1, GEMIN6, TRIM13, WNT2B, LDHD, NUP43, GPATCH2L, LAMB1, SLC35F1, RNF170, CSF2RB, NLRP3, TAF9B, PDE8A, DDAH1, DHRS7, MXD1, INTS6L, PLK2, SFR1, COL5A1, ALS2CL, TENM3, CDYL, POLR2E, SOX4, CALM1, FGF14, BEGAIN, ILDR2, RAB15, RNF24, VSTM2B, CEP131, EIF2A, CATSPERG, TMEM120B, CCDC134, MRPS30, RCHY1, MRPS25, ZNF559, PHLDB3, CENPT, SGCZ, FBXL4, PELI1, GRB2, LRIG1, SRPX, GK5, LONRF2, OGFRL1, USP44, GLRX, CCDC167, MGAT4A, CDH4, LAMTOR3, MYOF, MTMR3, N4BP2L2, SLC39A14, THTPA, GLB1, FEN1, FGF2, PHF7, RASGRP2, PLEKHB1, EPB41L5, NDUFA10, ECE1, SKAP2, C2orf68, HTR2A, CLK4, LSM12, ICA1L, PRG4, CFAP157, EYS, MERTK, CRELD2, FBXL12, UQCC1, LCP2, PTBP3, GAS7, MCFD2, LPCAT1, FGFRL1, NEBL, ZNF214, TBL1XR1, GCLC, B4GALT5, VGLL4, FANCE, SREK1IP1, LIN7C, CREBL2, SLCO4A1, CARD19, BSCL2, SMARCD2, ZBTB8A, CACNA1I, TREM2, EPDR1, CDC6, LPP, PLXNC1, METTL6, C1S, F13A1, HNRNPA2B1, C11orf96, ASH2L, VWC2, CD4, PAWR, FAM131A, CCDC125, CEP78, MSANTD1, CCDC81, LRRFIP2, ELMOD2, ZNF839, YWHAB, ANKRD11, PSD3, ATF2, RACK1, PIK3R5, MAST3, CHKB, FES, CLSTN2, UBL3, ZDHHC21, CEP20, ST8SIA3, MBOAT2, HPS1, CNOT7, SYNC, DISC1, VIT, SIAH3, LOXHD1, MICALL2, NDUFAF6, TAF1A, CCDC73, DCP2, SHISAL1, ITGAX, PHC1, CEP57L1, TCF7, WNT5A, ADAM33, LRRC26, RASSF4, SNAI2, ELK3, ABCC9, CHPF, CREB5, PROCA1, UNC119B, LYSMD3, CNNM1, REEP5, GABPB2, LRATD2, DNAL4, CYP1B1, VAMP3, ACVR1C, TXNDC17, NTRK3, RALYL, ARL15, HHIPL1, SLC35G1, COPS7B, UTP4, PRRX1, RSKR, PLXDC2, MAST4, ENDOD1, C22orf23, HK2, BCAR1, ALPL, ZFAND4, PSMD14, PTPRO, ZNFX1, SRSF4, LIN7A, KCND3, SPG7, GFPT2, TAGLN, PRRT4, HS6ST3, GAN, ALDH1A1, CFAP221, CD164, POLR2H, DDX47, PTCHD4, ZFHX4, LDLRAD4, HINT2, MCM4, PYGO1, NTPCR, LRRC45, LTBP4, ITGB3BP, MCUB, COCH, CCDC82, ABLIM1, SLC26A8, TMEM18, MAPK14, EIF4A2, COL14A1, NME6, PLK4, GFOD1, RAB24, SYN1, C1QB, ENOX1, CENPP, ATF3, S100PBP, MTX3, TUBB4A, CHTF18, DCBLD2, HPSE, MAPK13, C7orf25, LSAMP, MRPL38, SMAD4, HDGF, UBXN7, GLT8D1, SLC35E3, EPHA7, UPF3A, ENTPD7, FAM78B, CADM2, DNAL1, AZIN2, PIR, SAP30L, SYNPO2, GPR87, STIL, UBE2A, ELP6, KIAA1755, KCMF1, CNTN5, TUBB6, PTPN18, GLIPR2, PTP4A1, DGKH, CNN3, AHRR, ATG4D, RNF114, SNTB1, TSPAN9, NONO, TBC1D16, CFAP119, DUSP22, WIPF3, LAPTM5, VAMP7, DENND1C, ODR4, SLC9B2, ZC3H12A, GGT5, KRABD2, BTG2, IMPA2, PLBD1, PGPEP1, PANK3, PRC1, CCDC30, AVPR2, MYO15A, TMEM65, HEATR5A, NHSL3, LARP6, TTC12, PKDREJ, TRDMT1, GAPDHS, TOX3, ARSA, TCEANC, FAM161A, SGCD, BPNT2, EIF3L, PDE6C, SLC30A4, SEMA3C, AP4S1, SGSM3, HNMT, RORA, ME2, ZFAND5, AKR1A1, RAB2B, SEC22C, SMAD2, CASP6, RHBDL2, PCMT1, MAGIX, IMMP2L, RASSF3, STAU2, ZC3H3, ZFHX3, MTERF2, SEMA4C, MYO10, PLCD4, MAX, AK1, RAD1, RBM22, NCAPG, HEBP2, MR1, ZNF385A, NTNG2, ADCYAP1, AKAP3, TGFBR1, RHBDD1, EIF2B1, GVQW3, ARHGEF28, WDR27, ACER3, IRF3, CDC42SE2, TXNDC5, ASAP2, RAB3C, GAK, ZNF516, NKD1, TAPBPL, AKAP7, CRB1, TUBGCP2, SHISA6, ACOT8, ZNF23, THPO, KCNIP1, FAM167A, APBA2, NTSR2, DGAT2, MTHFR, TMEM163, CYBB, CD34, DNAJC12, TLE2, COTL1, RANGRF, CHRNG, TIMELESS, CCDC159, IGFBP6, NME5, METTL8, KCNT2, ANKS3, MOK, JAM2, UCK2, GNL3, CMTM3, CLDN20, DLC1, EFHC1, GNAS, CA12, ZNF410, YIPF4, DAZAP2, ASAH1, CTDP1, CFAP263, HEMK2, ARRDC2, TCAIM, PLA2G4A, LRP11, TP53INP2, TRAF1, MMGT1, UBXN2A, CMSS1, ILK, SELENOM, P2RX4, CDH10, RAB31, FKBP7, SOCS6, OGFOD2, KIAA0408, RSU1, AMER2, SCRG1, COBL, GABRA2, CDK6, TPMT, PCDH8, ACAD11, LDAF1, MSI2, SLC44A3, SPATA6L, ERGIC1, MTMR11, MGST2, NSL1, ANKDD1A, IFT20, ITPKA, FAM107B, PCGF5, GRID2IP, EPM2A, RBBP9, LRRK1, ANAPC2, GPRIN3, MRPL46, MOB3B, NAGLU, CCN1, RDH5, TMEM127, TMEM200C, SPNS1, FER, HSD17B11, EDN3, GLS2, PCBD1, FHIP1A, SH3BGRL2, BID, UNC13A, UQCC2, RAB30, TLK2, IMMT, VSTM4, NIPSNAP3B, EIF3F, C16orf89, PDGFRL, CCDC92, FAM204A, CYB5D1, SLA2, PFDN4, ATP11A, OMD, DZANK1, ITGA2, ESAM, LRRC9, DGKZ, EIF2S1, NUDT21, COA1, SIX5, CRACR2B, PLEKHA3, RPS11, SGCE, FOXK1, RAD52, HSPA5, KANK3, NHSL2, SLC5A2, LSM6, SLC35F5, SH3PXD2A, BTD, WNK2, DDR2, MCTS1, SLC5A5, GDPD5, TBCK, RPA2, RB1, GHRL, CIITA, UNC50, NPPC, SLC41A3, PACRGL, CHDH, GSTZ1, PSMG3, CNOT2, GNG4, CORO1A, ESR2, IGFBP2, ACVR2B, PSMG4, FMN1, CDS2, PCDH7, CD80, LETMD1, ZNF77, PER2, SLIT2, LRRC75A, PSMB10, TAF11, PAIP2, SLC6A7, RCAN3, GMIP, KCNQ1, ZNF711, VIPR1, SLC43A2, GATAD2B, LINGO1, PRR5, DIRAS2, ENKUR, STK10, CYP2R1, SAR1B, CA14, RAB3IP, PLCE1, RDH12, RAD54B, RAB3B, OGFOD3, GFAP, DCUN1D5, ZNF124, GOLT1B, VSNL1, BBOX1, MAN2B2, ZBTB37, UBASH3B, MET, CACNG3, SYNPR, GMNN, ITGA10, TMED8, CRTAP, MAP2K6, UBTD2, MAMDC2, PLA2R1, GREB1L, MAP3K2, C1QBP, CLVS2, C1orf56, C9orf72, PDZD4, AGT, FAM53B, NME9, DOC2A, MORN4, PDIA6, ABCG5, SHOC1, SOCS7, MICAL1, ACBD6, BCAS4, CD68, FAXC, PPIB, BNIPL, CAMKV, KALRN, PFKL, BSN, RRP15, LIN52, CBX5, PHOSPHO1, TFIP11, IGSF1, NTMT1, TBX18, PCSK1, GRB10, CPAP, GPX4, KCNH3, MANBA, ZNF248, SCRN1, SDK2, TJP3, CBX1, NEK7, ZNF573, ASXL3, DSN1, CIMAP1B, PAG1, CDC42, DHDH, CAMK1D, TOP3B, HIRA, ASIC4, EP400, ITGB7, B2M, CHD1L, MVD, ESR1, STX19, NUDT16, ROBO1, HELB, ELOVL7, ZNHIT2, MICALL1, CMBL, RBFOX2, PDE10A, SLC45A3, RIT2, JAZF1, HDGFL3, PPM1K, RFX3, STS, ANAPC5, PLPP5, PDE6D, SLC25A36, NCKAP5L, CEP57, PRKAA2, NEIL2, C1orf21, RIMS3, RPS6KA5, PLEKHA7, MAP3K20, SLC35B4, NGFR, HPS4, TMIGD3, IRAG1, TMEM41B, CPT1B, CDC42SE1, KY, DCUN1D1, SLC39A9, MBD6, GJC1, INF2, TBL1X, NLRC3, RIMKLA, HMGCLL1, SLC49A3, FAM3A, ZNF740, CELF1, RNF115, KRR1, METTL14, ATG12, NEXN, ABCC3, RGS17, IL34, ZNF483, CLOCK, CD47, SLFN5, FH, MED29, ZACN, GARIN5A, SPEN, BASP1, AP5M1, IGDCC4, AQP4, EMC6

Column: media-10.xlsx-EdgeR_vs_EVEE-HvM_RLH_EdgeR
Genes (1776): RGCC, RPS6KA5, ENTPD7, SLC3A1, CENPP, LIN37, CNOT7, XRCC1, LRRC26, DGKZ, KANK4, FGF2, ABCC3, SKOR2, CAMKK1, RAD54L, EPDR1, IRF3, OMD, ARL15, GLDN, TRIM13, LRRC9, LDLRAD4, PHKG2, SUGCT, ADAMTSL2, ZNF394, PHF7, SPMIP1, SPG7, CCDC134, PLA2R1, TMEM138, EFNA5, ANXA11, PLAAT1, KDM4A, CSRNP3, PRICKLE1, GDAP1, MVP, SOX17, GATM, RPA2, EP400, FASTKD1, NOB1, FGF14, GMIP, RCOR2, WDR62, ZNF711, LCA5L, DACT2, NTPCR, OGFRL1, SLC7A11, ALPL, POMP, PRELID3B, ZNF423, C1GALT1, RCHY1, ABCA1, NDUFA10, LDAF1, PANK3, KLHL35, CCDC92, TRIP10, SELENOM, SDCBP2, NQO1, S1PR3, DAPK2, C1QBP, RAB3IP, POLI, YEATS4, IL1RAP, SVIL, N4BP3, TRPV3, PAIP2, CASQ2, USP44, MST1R, HEATR5A, SEMA4C, AGT, C15orf61, GGT5, BRCA1, LDHD, ELP6, SLC25A20, STS, RAB31, DLEC1, ZIK1, LRP11, KCNIP4, LETMD1, SGPL1, TMEM229B, CDC25A, PAG1, AKAP19, MAST4, GPR68, STARD4, RIT2, ANKRD28, SYDE2, WDR54, TFIP11, NAPSA, BRI3BP, TMEM33, ZNF573, HSD17B11, SERINC5, MOB3B, CBX1, ADRA2C, TMEM232, MAP3K20, ITPR1, ANKEF1, DIAPH2, CDYL, LIN52, MXD4, FANCA, CD276, ASAH1, GRB2, GRIK1, USH2A, POLR2H, ADAMTS17, PRCD, CIMIP2B, NLRP3, PEX11G, ENOX1, SLC25A36, ZNF248, SEC16A, ATP1A1, PYGM, FA2H, ZDHHC21, MEIS3, CHST15, ZACN, MED29, EPHA8, PRKCG, PKIB, CFAP263, TMX3, ZNF655, FOXK1, TLE2, FAM3A, VSTM2B, SRSF4, MET, COCH, CRB1, IL10RA, TENM2, TJP3, EYS, REXO1, CEP72, OGFOD3, CTDSPL, MCTS1, VEGFD, GCLC, CRTAP, RNF128, NPPC, CNOT2, MVD, NECAP2, TRIM9, ADA2, KCNIP3, BTG2, CFAP221, NES, MELTF, TAF11, LAMA4, KCNN3, MAP7D3, CISD2, RBX1, NCKAP5L, ME2, HPCA, RELL2, PDE6D, LRRC53, SYN1, MAN2B1, TGFBI, DOK1, BPGM, KCNJ16, GATAD2B, KRABD4, AVPR2, FH, BCAR1, EIF4A2, CFAP68, ZBTB41, IRAK1BP1, VAMP1, GABRA2, MCM4, LMOD1, CYREN, PIR, OGN, TRIM17, C16orf46, SIX5, BRICD5, GFOD1, PLEKHA3, CD274, TUBB4A, ING5, MAP1A, MOB3A, LYPLAL1, FBXO45, RAB26, HROB, SORCS1, RGS11, CBX5, DNA2, MMP17, GJC1, ESRRB, RAPH1, ATP2C2, ZC3H12A, GNA13, ZNF575, IGSF1, NCAPG, ACBD6, TXNDC5, AK9, TCF7, PFDN4, NUP43, SMC6, FAM107A, PRKCB, ARRDC2, PRRT4, MGAT4C, TSPAN18, ZBTB8A, SH3RF3, PGCKA1, TMEM74B, IMMT, CAMK1G, CCDC86, FAM174B, LOXL2, CNNM1, PML, MICALL1, NINL, ZFHX3, CTDNEP1, LCA5, STK10, ITGB3BP, ZNF254, RASGRP1, SIPA1L2, CREBL2, DNAH7, CIROZ, JAZF1, ZFAND3, CAMKV, LRP5, NONO, AMOTL1, NBN, ELMOD2, RNF115, NLRC3, PRKAA2, RIMS4, KASH5, CDON, EWSR1, TFAP2E, OCLN, ANAPC2, GPD1L, PTPN5, EIF3E, TMEM131L, PROB1, GALNT6, BEAN1, RAD1, SLC39A9, IRAG1, MTMR11, COL6A2, LAMB1, PLEKHG4B, RAB8B, NDUFAF6, MDGA1, CLDND1, FBXL20, ATP5MC3, FGD3, YEATS2, MPHOSPH6, TMCO6, C11orf96, PRX, FBXL4, WIPF3, DTYMK, IL34, SNTB2, LINGO1, NETO2, TMEM165, MAMDC2, MMGT1, SLC5A2, RAB21, SNX32, ASXL3, ULK3, RTN4IP1, CLEC3B, ABI3BP, MTX3, HSP90B1, RORA, THTPA, EVPL, MAPK14, TSPAN1, BANK1, CYTH1, MAFG, HEMK2, NR2C2, TENT5A, LAMC3, CD99L2, PKDREJ, MXD1, CDC42SE2, NEIL2, CEP85L, TIMELESS, TMEM59L, TMPRSS6, ATF7IP2, LOXL3, ALPK1, ZNF184, VSTM4, TMEM65, SLC25A43, FYCO1, LMO3, IGFLR1, ACE, OPN3, RASSF7, CLVS2, KIAA0408, GASK1B, RASL10A, PLXNC1, ZNF708, CAND2, FBXO10, CD46, FBXO16, ILK, MAD1L1, ST3GAL1, SCN3B, BID, ATG4D, LRRC45, NSG1, RNF170, PTAR1, SREK1IP1, TMEM106B, SGCZ, GAS7, HDDC2, SH3BP2, SYT12, GLRX, SCARF2, AMER2, AP5M1, IFFO2, EPHA6, NAPG, COL28A1, RAD54B, MYBPH, TPMT, REPS2, RNF150, PRC1, GSTZ1, P4HA3, SGSM3, SUPT3H, GPR12, TRDMT1, PTPRO, EDN3, NRIP3, SIKE1, PLA2G7, DBT, LOC730098, CHKB, SNRPC, COL14A1, CCDC15, PLK2, CEP131, VSNL1, CORO1A, MICALL2, CHTF18, GNL3, AKR1A1, RACK1, TMEM200C, CYP39A1, CCDC157, SMAP1, ROBO2, CFAP157, LACTB2, NETO1, BPNT2, SLC39A14, PCSK1, RFX3, VIPR1, PTPN6, ITIH2, NDUFV2, DNAL1, DENND1C, FAM186B, CDHR2, ADISSP, CCNB1IP1, CCNA2, KLHL33, YIPF4, VRK2, EFS, C20orf202, ITGA2, ATP6V1C1, TAF1A, ACER3, ZFPL1, DNAAF10, KCNS3, ZNF397, DSG2, USP13, EPHA7, CCN1, MID1, PCP2, RPL8, KLC3, FAXC, TAX1BP3, SLC45A3, CHP1, ANGPTL2, DNAI7, METTL6, SOCS6, PLXDC2, ADGRV1, HPS4, RUSF1, DISC1, LPP, GLB1, WNT5B, PRSS36, ZIC3, TXNDC17, RAB37, CMBL, DCTD, TNFRSF1B, TEKTIP1, DOK5, PCSK9, ZNF214, KRR1, ZFAND5, GDPD5, FZD6, SNX22, ZC3H8, DCHS1, CCDC82, C3orf70, RNF180, CNTN5, ATF3, PTPN18, PRDM2, FOXP3, AGBL3, ANKRD11, SEZ6L, KCNQ1, KCTD14, ALDH1A1, NEMP2, TICRR, WDR27, CCNK, NUBP1, POU2F2, CCDC159, CD68, FLNC, URB2, VXN, GVQW3, CHPF, ZNF483, AZIN2, SSTR3, DNTTIP1, SMAD4, TTC32, TMEM120B, DNPEP, CACNA1I, SNCA, ESAM, CEP78, ZBTB7C, INSM2, ZFAND4, CHRD, CTNND1, ZDHHC1, TGFBR1, ACVR1C, ZNFX1, SMTN, PUS7L, ZNF23, ASH2L, SLC66A1, CNKSR3, C1S, SIAH3, MSANTD1, CEP57, ITGB7, EIF3L, AHCTF1, SLC24A1, MYBPC1, ABCA5, ANP32E, TBC1D8B, LYAR, SLC16A14, HAUS7, SLC35F1, ALPK3, AK1, SCAMP2, ST6GALNAC3, CLNS1A, STOX1, LTBP2, PER1, ENDOD1, PSMG4, RIMS3, CCNP, COX11, PLA2G4A, F13A1, ADAM28, ELOVL7, RSU1, ANKRD31, STIL, FGFRL1, LYRM1, MTA3, HSD3B7, MRPL54, COBL, LONRF2, ESR1, NTMT1, IDUA, LASP1, LSM12, CDK6, PSMG3, MYADML2, RRH, RELL1, DNPH1, ALDOA, TRADD, STXBP2, CHD1L, MRPL4, PRDX6, RHOJ, SLC35F5, ABHD13, MKX, TEK, HYAL3, FBXL12, ADAMTSL1, LRRK1, ETNK1, TMEM185B, KCNH3, FAM227B, NME5, SERPINB9, IKBKB, SLC35D4, PFKL, MTHFD2L, SH3YL1, MICAL1, NGEF, NEXN, EBF4, COL8A2, CMSS1, SIMC1, ERGIC1, HDGFL3, SYNC, TANC1, MLXIP, CRK, MSI2, PPIF, C9orf72, SLC26A3, KHDRBS2, VGLL4, PDCD11, CDH23, CYP17A1, PLOD2, HK2, WSB1, TBX18, CHRNA2, UBE2A, CSF2RB, TOR1A, MORN4, UBL3, FRAS1, SDC1, LZIC, MRPL38, GPR87, SLC17A7, VWC2, CD47, INCENP, COQ2, IFNLR1, NME6, SMARCD2, EIF2AK2, CDV3, PLIN3, TOP3B, DCBLD2, SLC49A3, METTL25, SS18L1, ENOX2, KDM6B, HEBP2, PALS1, GASK1A, FAM107B, MRO, RYR3, TAF8, PRRX1, FAM204A, COL13A1, SKAP2, LDAH, LIPG, PLCB2, NAA40, PBLD, KCNG4, PSMD14, TUT7, NTSR2, DCP2, SORBS3, CARS1, THPO, GPSM1, MOB3C, FBXO36, ADCYAP1, SLC7A9, ANKRD16, BBOX1, PDE1A, NEFL, ACOT8, GPAA1, HNRNPM, GFAP, DDR2, UBASH3B, PRDM8, DNAH9, NUDT21, EMC6, NOS3, SH3BGRL2, TCAIM, KBTBD12, TNFRSF10B, RASGRP2, ZFAND1, TRAF3IP3, SF3B4, CMTM3, ANKMY1, UCK2, SLC25A34, MGLL, TMEM229A, SNN, SLC35D1, GAK, KRABD2, RPAIN, MYO10, CDS2, LAPTM5, XKR8, DENR, BYSL, PDE8A, ZNF875, SLC23A3, CENPM, SLCO2A1, FBXW9, ABCG5, PTCHD4, PTP4A2, ALS2CL, TMIGD3, AFF1, ETNK2, CIMAP1B, FAM89B, NEBL, MEGF8, HSBP1, TMEM127, ERLIN2, KALRN, KLF13, MEGF6, SYNE2, CALM1, SRR, MR1, CTSB, DLC1, C2orf68, MTMR8, HYKK, HAPLN3, ZNHIT2, SLC5A5, ZFHX4, ITGA9, MERTK, VAMP3, CCNC, HINT2, PLEKHB2, SPAG5, LIPT2, BNIPL, ZNF358, RAB24, SEMA3C, TMED5, FBF1, P2RX4, FANCE, SPATA6L, ADGRA2, NCOR2, EIF2B1, FHIP1A, DDX47, HDAC10, PIGL, ACTN3, IDI1, CLDN20, MYO15A, ALOXE3, MGAT4A, HS6ST3, SDSL, TRIM44, LTBP4, TRIM67, MAGIX, TSPAN11, GLCE, BEST4, KANK3, GUCD1, UNC13A, GPX7, CHST8, IGFBP6, ADAM33, MRAS, ASIC3, PSRC1, SGCG, C1orf56, BCAS4, UEVLD, TMED8, DEGS2, ATP13A2, MORN1, CD22, RILPL2, GDNF, S100A6, MCUB, CYBA, GMNN, GRID2IP, MRPL46, COL9A1, RAB33B, CYP2R1, EIF2AK3, RNASEH2A, RSKR, SFR1, TAB1, PLAG1, GRB10, ITGAX, SAP30L, LOXHD1, RLIG1, METTL5, IHO1, HNMT, NUDT16, MTERF2, AKAP7, TRIM11, DZANK1, GABARAPL1, PCDH7, GFPT2, RBPMS, PHC1, SLC43A2, ARHGAP45, PIGP, KIF26B, ZBTB37, NR2C2AP, CHCHD7, TLR7, GARIN5A, ARHGEF28, IRAK2, ITPKA, ICA1L, XRRA1, MGST2, ARL5B, KCNC2, SLC6A9, ASIC4, MAP2K6, CFL2, TSPAN9, LAMTOR3, FKBP7, USP45, HELB, UTP4, SAMSN1, PPP6R1, PRCP, ZGRF1, SCAMP1, DGKH, CCDC22, PCGF5, SYT1, FBXW8, KCNA6, TRMT11, GNAS, THAP6, SRPX, CEBPG, DAO, CHDH, CAVIN3, LIN7A, PIWIL2, RBFOX2, XPC, SCRN1, EMILIN1, SRXN1, PPM1L, SEC22C, PIK3R5, GLB1L, MASTL, FBRSL1, NHSL3, ADI1, MATK, AHRR, TEP1, GRM5, IFT27, RAB3B, HTR2A, ROBO1, MRPS25, KCNT2, TUBB6, MYC, VAMP7, SLC7A8, RNF24, GAN, SLC26A6, MAPK1, ACER2, SNRNP48, CRELD2, RPL15, ZNF681, ATP11A, RIMKLA, OPRL1, PER2, MNMIP1, SH3PXD2A, MANF, SPATA6, DDX11, DNAJC12, CHRNA3, TMEM132D, ECE1, HACL1, SOWAHB, SLC35G1, POLE, CDCA7L, LURAP1L, S100PBP, SLC32A1, WNK4, ANKRD23, CA12, STK32A, PTP4A1, ZNF385A, RASSF3, COPS7B, C4orf33, RAB11FIP1, CDC42, SFXN1, UBXN2A, SLC35E3, ZNF559, ZNF77, WNT2B, CD44, ADARB1, BSPRY, PLBD1, NTNG2, RAD52, FOLH1, MAP1LC3A, C16orf89, SHISAL1, ABCC2, GABPB2, CENPT, CRIPT, TXNRD3, TBCD, UQCC1, SLC9B2, SUSD5, RBM22, PPP1R3G, KRAS, CD4, MKRN2OS, NFIA, ANKS3, IMMP2L, RAB15, DSCAML1, CTSH, UTP20, PROS1, CDH13, DNAJC5, NGFR, GLS2, MALT1, LSM6, SEMA3G, TOX3, MTERF4, ZNF410, FREM1, FSD2, RNF214, DZIP1L, KLHDC10, HMCN1, POLR2E, HIGD1B, CD34, NDNF, STAR, TYMS, PPIB, CAMK1D, ALDH1A3, EPB41L5, PDIA6, STX19, BASP1, TPH1, GRIN3A, MRPS30, ARSA, COA1, ADCY5, TMEM144, ST6GAL1, QTRT1, LSAMP, NFKBIZ, PSMB10, RPS21, GK5, TTLL9, FAM219A, COL19A1, GAPDHS, SLX4IP, RANGRF, UNC50, SNX10, PPP1R16B, SLCO1C1, TCEANC2, FAM131A, GNB3, PCBD1, ZC3H3, EIF2A, CADM2, UBTD2, ESR2, ERAP2, RPS11, ZNF689, ARSG, IGFBPL1, VSIG10L2, PRR5, DIRAS2, RASSF2, DSN1, GNB4, SLA2, JAM3, CREB1, C1orf21, NXPH3, C1QB, TIAM2, NKD1, CD83, CLHC1, NIPSNAP3B, MOK, GOLM1, CACNG3, REEP5, KLHL13, DTNBP1, CD164, FXYD6, SLC41A3, SYT3, TSHZ2, GLT8D1, BIK, SYNM, CCDC28B, BCO2, SPDL1, SERBP1, SLC4A2, CELF1, BLOC1S6, NME9, ANAPC1, ADGRF4, ABCC9, DOC2A, FUT9, WNT5A, RRAD, TP73, NAALADL2, GABRG3, OTULINL, FES, TBC1D16, DSTN, EGR1, IMPA2, MYEF2, ACTA1, CAMK1, CIITA, SLC38A1, ADA, STK38, KY, CDH4, RGS17, MAOB, ENO4, ANO5, SYNPR, DNAL4, ARHGAP22, SNAI2, GNG4, SPSB1, GPR146, CD80, LRRC75A, UPF3A, SPAG16, FOXRED2, ABHD3, IGDCC4, NEK7, CDC42SE1, RETSAT, SPEF2, NPNT, OTULIN, PLA2G15, SOCS2, HPS1, EXOC6, THAP2, JAM2, ADAMTS10, SAYSD1, MCFD2, SLCO4A1, CCDC73, DIPK2A, MYBPC3, DCUN1D5, SLC44A3, DHRS7, AMZ2, FMN1, TGFA, RB1, MANBA, IFT20, CABP7, EPM2A, CDC6, PLEKHJ1, TMEM163, PSMA2, ZNF839, SLC45A1, TNS3, TAGLN, ENKUR, B4GALT5, RDH12, CYP1B1, PPM1K, TBL1XR1, CTDP1, RAB2B, HPF1, TMEM132C, DESI2, PLEKHG3, PTK2B, RBM8A, AQP4, DNASE1, FAM161A, AP4S1, ADGRL2, FAM78B, PRG4, GPX4, RCAN3, PODN, SPNS1, ZNF414, SFXN5, RIN1, TP53INP2, VSIG8, TEDC1, CTDSP2, EIF2S1, EME1, ZDHHC2, OGG1, AKT2, SP2, RHBDL2, HDHD2, TNRC6A, BMPER, PAWR, GINS1, TANGO6, CRELD1, RAB30, SLC30A9, GALNT16, STAC, ARRDC3, DYNC2I2, NMT2, RND2, HSPH1, CYBRD1, OIT3, GGACT, PTGS1, BCAS2, NME7, TMEM123, APLF, FBXO7, LUC7L3, CDK8, TMEM192, RABIF, GDF10, SLC37A2, HIRA, DCUN1D1, EPHA5, ST8SIA3, SHOC1, CDAN1, LYSMD3, COL20A1, DPH6, DPYSL3, CEP15, SHROOM2, MXD3, KCTD2, CLSTN2, LRIG1, ZNF740, CCDC30, PLCE1, SLC26A8, NUP160, PRICKLE2, TLCD5, SEMA3F, ALDH4A1, FOXN2, KCNJ10, SLC16A5, GCKR, CEP44, EXO5, STUM, RADX, DNAH10, KCNIP1, ANAPC5, VMO1, COTL1, CCDC81, DPYSL5, CNIH4, ESYT3, VAPA, DNAI1, SCRT2, TATDN3, ACVR2B, TREH, TLK2, CRACR2B, MAST3, PHOSPHO1, NSG2, HPSE, FEN1, MFNG, POU2F1, RERG, VAMP4, SHISA6, WNK2, POGLUT2, YWHAB, SAMD12, DCUN1D4, SYN3, FHOD3, PSD3, ERICH2, AVIL, TSHZ3, SH3PXD2B, PRLR, PGPEP1, NDUFB10, CDH8, NRSN2, DUSP22, ATG12, ANGPTL4, LARP6, TTC39B, SACS, BEGAIN, INF2, NSL1, NAGLU, AKAP3, BTD, INTS6L, STARD9, LYRM7, SHISA9, PCDH8, ATP6V1B1, APOBR, SGCE, SNTB1, CHST7, DRP2, MBOAT2, RNF114, TUBE1, DISP1, DTWD1, TREM2, LCP2, UQCC2, C11orf71, QSOX2, IKZF2, ACAD11, CDK15, CALCRL, ELK3, PDGFRL, HCLS1, STAB1, CPT1B, RNF144A, DNAJC10, SNX6, TUBGCP2, PDPN, PFKP, KATNAL2, ITGA2B, CPM, CHST9, GLIPR2, POLQ, CASP6, PROCA1, MFAP4, SYNPO2, ARID5B, RAB4A, HAS3, TCEANC, RRP15, LDLRAD3, UNC119B, RALB, CLN3, GALM, APBA2, GHRL, GAS2L3, NHSL2, RUNX1T1, ZNF124, MAN2B2, PLPP5, SCRG1, MAPK13, RALYL, CNN3, RASSF4, COL5A1, STX7, IGFBP2, PTBP3, PELI2, SLC47A2, LRRC46, SAR1B, N4BP2L2, FGFR4, TMEM41B, DAZAP2, ITGA10, IGFBP5, SLIT2, PLA2G6, AGPAT4, RPF2, ILDR2, CREB5, MBD6, CARD19, CYBB, CEP20, MYOF, RAB3GAP2, ANKDD1A, MGMT, TUBD1, SOCS7, CATSPERG, CYB5D1, LRFN2, TBL1X, POLB, TBCK, HACD4, ACADS, GPALPP1, DOK6, AKNA, PGBDF, PCDH12, LMAN1L, PJVK, ITGAV, ZNF703, PDE6C, THBS2, ZNF750, MTMR3, SMARCAL1, REEP6, TSEN15, FAM53B, WFDC1, PAPPA2, CPAP, COMMD2, CDYL2, AKAIN1, ZDHHC3, FER, SFRP2, CCDC175, PLCD4, EEIG2, TENM3, TTC4, YIPF6, HERC5, ODR4, C7, UBE2K, CASKIN1, GPATCH2L, SGCD, SLC4A5, PRKCA, NEURL2, C7orf25, C8orf34, CFAP61, IFIT5, SLFN5, GREB1L, RHBDD1, KRT10, SLC43A3, RPUSD1, PRR35, TPM2, SLC35B4, MAX, PNLDC1, HSBP1L1, EIF3H, PKMYT1, RAB22A, SDK2, CEBPZOS, GLTP, GOLT1B, PHLDB3, DNMT3B, CTSS, CFAP119, GLRA2, CACUL1, PRMT2IP, PELI1, ABLIM1, GPLD1, PENK, PLEKHA7, STAT6, PACRGL, ZNF385D, DNMBP, CCDC154, GARRE1, SLC39A1, TAF9B, KCND3, KLHL4, LAMB3, LRRC23, RAB6B, IBA57, UBXN7, CLOCK, SLC4A9, DDAH1, C22orf23, HDGF, KCNAB2, TMEM61, PCMT1, STAU2, ASAP2, RNF26, SGTB, HTR2B, SCD5, CDT1, CCDC167, FAM168A, SPEN, ZNF516, SNX15, KCND1, GDF11, BMF, HNRNPA2B1, METTL8, DHDDS, EYA2, GALK2, LIN7C, KCMF1, SLC30A7, ZCCHC24, KCTD18, TNFRSF19, CFAP99, MYO5C, TTC12, EPS8L2, HIVEP1, ING1, HSPA5, CCNG2, NHLRC3, GPRIN3, HHIPL1, AMPD2, SLC30A4, ITGA11, TMEM18, LMBR1, ITGBL1, ZNF511, ECHDC2, CHRNG, VWDE, RAB3C, ANKRD24, LRP2BP, ANGPTL6, METTL14, GEMIN6, VIT, PYGO1, PDE10A, CD109, GEMIN4, XRCC4, SPDEF, ADAMTSL3, MYH10, CCNQ, KNSTRN, SLCO1A2, SMG7, CA14, EIF3F, TUBB1, HMGCLL1, OGFOD2, SLX9, GABRB2, DRC5, PALS2, COPE, SDR39U1, RPS28, GABARAP, BSCL2, CEP57L1, UHMK1, TMEM220, CTU2, CCDC125, SOX4, CENPO, DHDH, SYTL4, RBBP9, TAPBPL, CLK4, COLGALT2, FGD5, BSN, FCSK, ZNF227, NID1, NTRK3, ABHD15, PDZD4, HYDIN, FAM167A, BRF1, EFHC1, JPH1, CDH10, LRRFIP2, TRAF1, ITGA7, C1QTNF12, C8orf33, LRATD2, TCIRG1, B2M, SLC6A7, TPCN1, CTH, MTBP, OPA3, CTHRC1, LPCAT1, RSPH4A, F5, GPSM2, MTHFR, ITGB2, RDH5, ZAP70, PLEKHB1, DTWD2, CDC42BPG, LMO7, SMAD2, PLK4, DGAT2, SLC26A2, PSTPIP1, MAP3K2, ATF2, DNAH1, KIAA1755, TPP1

Column: media-10.xlsx-EdgeR_vs_EVEE-HvM_Flocculus_EVEE
Genes (854): MMGT1, ZFAND5, SMARCAL1, STX7, ZNF248, UBTD2, CDC42SE2, RASSF7, HEATR5A, THOC7, ENOX2, RGS17, LIN7A, TUBD1, SHMT1, ADAMTS17, CYP4X1, ARMC1, SLC26A2, PGPEP1, FH, FYB1, ART3, PPIB, TSPAN9, TMEM18, DOC2A, FBXL20, LSM12, CYB5D1, B4GALNT1, COA1, GABRB2, SLC35G1, VTI1A, SYT1, PCGF5, CCDC167, ZNF382, MKX, RIC3, RNF115, RAB2B, COCH, ING5, THPO, MARCHF11, SIDT1, WFDC1, DZANK1, PDE6C, AHRR, STK32A, MASTL, BICC1, CA12, DISC1, SLC9B2, IRAK1BP1, NME9, SDF2L1, SEC22C, PSD3, ZNF516, CYP2R1, ACBD6, METTL14, ERGIC1, TAF9B, C7orf25, C4orf33, AKAP3, SGSM3, ITGB3BP, SLC8A3, TCEANC, SNX15, SHISAL1, RAB3B, TBCK, TFAP2E, ING1, COL6A6, SLC46A3, UBE2A, HNRNPA2B1, SLC37A2, FAM131A, MORN1, MGAT4A, MET, RSPO2, RUNX1T1, PLD5, FEN1, GPR180, TCTN3, RNF24, CEP57, PLA2G15, SAMD12, NHSL2, GFPT2, KIAA0408, CCDC134, CCDC159, KHDRBS3, KCNA2, TRAF1, SMAD2, FAM227B, FAH, GLRA2, ITGB7, ST8SIA1, SLC35B4, TENM3, CREB5, PCMT1, MAN2B2, CLDN20, EIF2B1, SOCS7, DNMT3B, CLK4, PSMC3, S100A6, LIN7C, GAS7, ZDHHC2, ICMT, ADSS1, DAO, AP4S1, PAIP2B, RIT2, LTK, GRAMD1B, LAYN, ODR4, FAM184B, CLSTN2, PTCHD1, CAMK1D, TICRR, SLA2, MAX, ATF2, STS, STK38, OMD, XKR8, CBFA2T3, CBX5, VWC2, SLC35E3, EPB41L5, GLB1L, NME6, ARSA, SHISA6, CDC42, EPDR1, PRELID3B, DDR2, TMCO6, ZBTB8A, AGBL3, ZFPL1, WHAMM, ARL5B, ZNF782, ELK3, PPM1L, CPXM2, ANKRD28, ZMPSTE24, LRRC57, RPA2, C9orf72, ICA1L, SLC35F5, IL10RA, AGPAT4, RAD1, GLCE, MAMDC2, PLK2, BNIPL, NTMT1, RAB26, CENPQ, LSM6, TRMT11, SLC16A14, CD4, CORO1A, HEMK2, CDH13, MAP3K20, B2M, LNP1, SGCE, UBASH3B, HMGCLL1, TNRC6A, PDIA6, FOLH1, TMEM106B, PIGL, TRIM9, N4BP2L2, USH1C, ZNF124, RPS6KA5, TRMT112, HPSE, TRDMT1, KLHL5, ACAD11, SLC43A2, DDX52, CBLB, CD274, FBXO10, SCRG1, OGFOD2, NSL1, RNF170, DTX3L, CCDC89, PANK3, FOXN2, PPP2R5E, COPS7B, CRACR2B, ZACN, CUX2, SLC41A3, CHRD, GABRA2, TBL1XR1, DDX25, GJC1, TRIM13, CARD19, RDH10, BPGM, WIPF3, SLC30A4, APLP1, SLC38A2, SMC6, PHF6, PDE10A, RALYL, MCM4, FAM167A, PKIB, PTP4A1, SLX4IP, CNIH4, CPT1B, GABPB2, TMEM121, ITGA2B, WSB1, TUBB6, RIMKLA, DNAJC10, AKNA, SAC3D1, PIR, MCTS1, SLC3A1, ARHGEF19, NEIL2, WDR49, YWHAB, PLEKHB2, RANGRF, CD68, NOB1, AP5M1, UBE3A, DPH6, BACE2, CCDC30, RENBP, POLB, CAVIN3, FITM2, CLOCK, MORN2, WNT2B, NBN, MAZ, BICD1, GMNN, ANKDD1A, KCNH7, ZNF655, ZNF385D, TYW5, FAXC, MDM4, HACD4, RAB3IP, PRTG, ZNF708, PHF7, SLC36A1, CBLN1, IFT20, PDZRN3, TMEM267, GPATCH2L, LAMB1, GNAI1, RBM22, UBXN2A, EIF3E, USP44, ATRNL1, RAB27A, TBC1D16, PSMG4, C4orf50, NME7, RAB30, ZFP92, MTMR3, WDR27, SLC45A1, OGFRL1, POU2F1, EFHC1, METTL5, ADAMTSL3, ATR, ESR1, ZDHHC1, TLE2, KCNQ1, TMEM45B, ENTPD7, ZNF433, RAD52, FGF14, CACNA2D3, EPHA7, SLC22A31, FMN1, PLA2G4A, NEBL, NMT2, TXNDC5, MSS51, CACNB4, ZNF740, TPMT, SYNC, S100PBP, OGN, PHLDB3, ANKS3, STUM, SHOC1, SLC6A7, TOP3B, CRIPT, ST8SIA3, RSKR, PTPN18, SREK1IP1, RRP15, RAB24, ACADS, SUPT3H, HPS3, OPCML, DENND4A, REL, SLC49A3, IFI16, TMEM232, FGF12, MAPKAPK5, DIRAS2, MTRF1L, CCDC152, EIF3H, ATG12, GPRIN3, KCTD18, ACVR2B, BBOX1, C15orf61, SYNE2, PUS7L, UBE2K, ECHDC2, SLC9A8, MRPL46, CCDC82, DLC1, LSAMP, GDPD5, CDH4, ANXA11, TTC4, RNF150, NPTX1, LPP, DCUN1D5, FBXL4, MARK3, VXN, MAD1L1, ATP11A, SPG7, GFOD1, SYCP2, VWDE, PLK4, GVQW3, RGS11, TMED8, SIPA1L2, CRTAM, ZNF397, PRG4, MAPK14, KSR2, SLFN5, CREB1, AVIL, LIAS, KCNQ3, FES, MAGIX, PGLYRP1, TEK, REEP5, SKAP2, DNAH9, STK10, SUSD6, PRC1, DCBLD2, LYSMD3, SNTG1, TSEN15, ZNF441, GDAP1, LRRFIP2, EIF4A2, CD46, CHKB, KRR1, CYP17A1, MAP2K6, ARL4D, PRAG1, CDC6, RBPMS, KCMF1, CD47, SPATA6L, HSD17B11, LRRC53, UTP4, CHRNA10, OPRL1, CNDP1, IRX5, BMPER, TCAIM, DGKH, NAALADL2, RAD54B, CEP15, GRB2, TMEM163, SCRN1, SLC5A2, FHIP1A, FAM53B, EWSR1, TMEM229B, CFAP263, ELMOD2, DACT3, DNAL4, CEP85L, TRIM67, WDR82, IMMP2L, THTPA, ELP2, TMEM120B, RASSF4, SLC30A7, SDK2, ELP4, MOV10L1, SLC39A9, SCCPDH, SGCD, CIROZ, ITPKA, LRP2BP, LONRF2, MATK, ORC4, IFT27, ZBTB41, RLIG1, IMMT, POLR3G, MOK, KCNAB1, SRRM4, PXDNL, CTSB, UQCC2, PIK3C3, CTDSPL, GATAD2B, SULF2, PYGO1, MGST2, ATF3, DNAH10, MTBP, KLHDC10, SNRNP48, SH3RF1, NUP54, ITGA10, AKAIN1, TUBE1, ZNF81, ZC3H3, ZNF573, INTS6L, MTMR10, GEMIN6, DDAH1, ABLIM1, ZNF410, LHFPL4, CHD1L, CADM2, ZFAND1, BSCL2, UBXN7, BCLAF3, LPCAT1, MRPS30, PELI2, ZDHHC21, LARS1, TST, RPS11, APLF, MYEF2, MPHOSPH6, CTNND1, DGKG, CIITA, NFIA, CDYL2, ACSS3, SGTB, CAT, SMAD4, SEMA3C, TSPAN1, SYNPR, CDC42SE1, MAPK1, IGFBP6, KLF12, PDE1A, USH2A, PROCA1, USP46, PSMD14, GABARAP, AGO2, ZNF704, NOS3, PRKAA2, PAG1, TMX3, MTHFD2L, TMEM127, TCF7, GAK, MOB3C, LTBP4, GCA, TTC39B, GPALPP1, CSF2RB, VSNL1, PDLIM4, ZBTB37, HERC6, SNX13, SMARCD2, MBOAT2, VAMP3, MALT1, MATN2, CEP57L1, SLC38A1, GK5, METTL8, P2RX4, CLEC3B, KCTD17, TMEM51, NIPSNAP3B, CAMK4, MAP3K2, CDC42BPG, IGFBPL1, PLPP5, PLAG1, AK1, ZC3H8, MNMIP1, PAQR3, PARD3B, TFIP11, NUDT21, SASH3, MSI2, GLT8D1, DNAH5, SLC39A12, GPR12, SOX17, APBA2, PRCD, CCDC125, BEX4, OSGEP, C2orf68, MTERF2, EIF2A, IP6K3, LRIG1, CAND2, AGO3, TREM2, ANXA3, SRSF4, UNC13A, RIMS3, DESI2, ACER3, TTC32, HSBP1, NTNG2, ZGRF1, NLRP3, CNOT2, ANOS1, TSLIG1, KCNT2, NTPCR, GNPDA2, TGFBR1, GCK, C1QTNF12, SGCZ, MCFD2, TMEM138, MXD1, RNF144A, SH3BGRL2, PTAR1, RORA, CDS2, KY, TUBGCP2, GGACT, GOLT1B, C1QBP, HIRA, FGD5, SLC38A6, DTWD1, PELI1, VSTM4, CREBL2, DEGS2, CCNC, CNKSR3, DSN1, TOR1A, KPNA5, CEP78, LMO7, RAB15, CBX1, HYAL1, ESR2, RBFOX2, ANKRD33B, NR2C2, LDLRAD3, IGFBP3, FAM3A, EEIG2, CENPT, NTSR2, GLS2, SPI1, KNSTRN, GPX4, NXPH3, CD80, ZNF483, HPCA, TXNRD3, RACK1, DTWD2, KRABD2, PTBP3, DNAL1, METTL6, FUT9, ARV1, PLEKHG5, CALM1, C1orf21, TLR7, GCLC, C9orf85, C5orf24, EMC6, COX11, TAF11, RDH5, GPX7, DHDH, RBX1, RAB3C, SEMA3A, KANK3, TTC36, HSPA5, ZNF664, ULK4, RAB33B, LSM11, PDE8A, PKDREJ, SLC39A1, IL34, RFX3, THAP6, LDLRAD4, GHRL, SLC26A8, TMEM33, PTGS1, C22orf23, NCF2, TCTN1, ATP8B4, DCP2, OPA3, CHST9, LRRC46, ADAMTS8, H1-4, CENPP, CDON, SIX5, LAMB3, NICOL1, TMEM65, RCAN3, CLNS1A, STAU2, LRP11, DUSP15, UBL3, SHROOM2, PTRH1, UQCC1, FOXK1, KDR, RELL1, C16orf46, EIF3F, LIN52, NDUFB10, LAMTOR3, LAPTM5, ZNF77, PTPN4, TNFRSF25, ZFAND4, THAP2, RB1, GASK1A, SLC4A5, POLQ, DDX47, SDC4, DUSP22, CIMAP1B, QTRT1, MTX3, TPGS2, IDUA, NUP43, YIPF4, CDH10, ITGAV, CTTNBP2, GLRX, ZNF23, SVIL, NTRK3, ALDH4A1, GNL3, DAZAP2, PEX5L, ME2, IKBKB, ALS2CL, CCNG2, CYP1B1, CCDC92, CLVS2, POU2F2, TRIM66, SRPX, RAP1GAP2, NKD1, HK2, TMEM229A, CNOT7, RCOR3, KIAA0513, CMSS1, NUP160
